Paper: PMC8464410
Gene lists read by software from the paper's tables and supplementary files (Rummagene). Names were converted to human gene symbols, whatever the organism studied; row order is not kept.

Column: DM2021-9568057.nxml--Gene
Caption: × NMUR1 + (0.171241040605377 × PCDH7) + (0.0911209619139391 × RNF144B) + (0.000901978433373243 × TPBG) (**Table 2**)  Nine genes associated with LUAD patient overall survivalsBTG2CCL20CD69IL7RMMP14NMUR1PCDH7RNF144BTPBG
Genes (9): IL7R CD69 BTG2 MMP14 CCL20 TPBG RNF144B PCDH7 NMUR1
